Source: Rummagene, which extracts columns of genes from supplementary tables. Genes are given as human symbols even where the study used another organism, and not in the table's order.

Genes (6): CSF1R DVL1 IDO1 MAPK8 PRRT2 ROR2
Column: fonc-15-1666889.nxml-Table_2-Target_node

Paper: PMC12711467
